Paper: PMC13549372
Gene lists read by software from the paper's tables and supplementary files (Rummagene). Names were converted to human gene symbols, whatever the organism studied; row order is not kept.

Column: HEM3-10-e70429-s001.xlsx-Suppl_Table_6-Unnamed_8
Genes (13): MT-ND4L, MT-ATP8, MT-CYB, MT-ND3, MT-ATP6, MT-CO1, MT-ND5, MT-ND4, MT-ND6, MT-CO3, MT-ND1, MT-CO2, MT-ND2

Column: HEM3-10-e70429-s001.xlsx-Suppl_Table_10-Unnamed_5
Genes (9): MT-CO2, MT-ND2, MT-ND4, C2, NR4A2, MT-CO1, MT-ND6, MT-ND5, TNFSF10
